Paper: PMC2917425
Gene lists read by software from the paper's tables and supplementary files (Rummagene). Names were converted to human gene symbols, whatever the organism studied; row order is not kept.

Column: 1746-6148-6-40.nxml--Unnamed_0
Caption: According to the ovine SCD, PPARγ and PPARα cDNA sequences (GenBank Acc. Number AJ001048, AY1**3**)  Genes and real-time amplification productsTarget geneSCDSREBP1PPARγPPARαACTBSDHAG6PDHUBC
Genes (7): ACTB, H6PD, PPARA, SCD, SDHA, SREBF1, UBC
